Paper: PMC11390352
Source: Rummagene, which extracts columns of genes from supplementary tables. Genes are given as human symbols even where the study used another organism, and not in the table's order.

Column: Table1.docx-0-mRNA
Genes (17): EDN1 HTR2B RGS4 GABRB1 SLC23A2 PER2 HRH2 HRH1 HTR6 HRH3 GNRH2 HRH4 LYN ADCYAP1 ANXA7 HNMT EDNRA
